Gene lists read by software from the paper's tables and supplementary files (Rummagene). Names were converted to human gene symbols, whatever the organism studied; row order is not kept.

Genes (24): APC ATRX DDR2 DNAH9 EPHA4 ERBB3 EXOC4 FGFR2 KDR KMT2C KRAS NUP98 PARP14 PIK3CA PRKCD PTPRF RASA3 RFC1 SMAD2 SMAD4 TAOK1 TP53 TSC1 TTN
Column: gb-2011-12-10-r103.nxml--Unnamed_0
Caption: promote cancer progression through disruption of tumor suppressor genes, or generation of fusion genes [14,15,19,**2**]  Point mutations identified in the cancer mini-exome of patients 1 to 4GeneAPCDDR2KRASPTPRFSMAD2SMAD4TP53MLL3PARP14PIK3CAKDRPRKCDRFC1EXOC4TSC1FGFR2NUP98ERBB3RASA3DNAH9TAOK1ATRXTTNEPHA4

Paper: PMC3333773
